Gene lists read by software from the paper's tables and supplementary files (Rummagene). Names were converted to human gene symbols, whatever the organism studied; row order is not kept.

Genes (19): RHBG, SLC16A10, SLC1A1, SLC1A2, SLC1A3, SLC1A4, SLC1A5, SLC1A6, SLC1A7, SLC38A1, SLC38A2, SLC38A4, SLC3A2, SLC43A1, SLC6A6, SLC7A5, SLC7A6, SLC7A7, SLC7A8
Column: main.nxml--Gene
Caption: age have been compared to relevant literature from 1st, 2nd and term placenta in **Table 3**  Comparison of SAFeR placental results to relevant literatureAMINO ACID TRANSPORTER TRANSCRIPTSSLC7A5smokingSLC7A8SLC43A1SLC42A2SLC1A4SLC1A5SLC7A7SLC7A6SLC3A2SLC1A3SLC1A2SLC1A1SLC1A6SLC1A7SLC38A1SLC38A2SLC38A4SLC16A10SLC6A6GLUCOSE TRANSPORTER TRANSCRIPTSSLC2A1SLC2A3SLC2A4SLC2A9FATTY ACID TRANSPORTER TRANSCRIPTSSLC27A1SLC27A2SLC27A3SLC27A4SLC27A6GOT2CD36CHOLESTEROL/LIPID TRANSPORTER TRANSCRIPTSMSR1SCARB1LDLRVLDLRABCA1ABCG1

Genes (16): ABCA1, ABCG1, CD36, GOT2, LDLR, MSR1, SCARB1, SLC27A1, SLC27A2, SLC27A3, SLC27A4, SLC27A6, SLC2A1, SLC2A3, SLC2A4, SLC2A9
Column: main.nxml--Gene_1

Genes (36): ABCA1, ABCG1, CD36, GOT2, LDLR, MSR1, RHBG, SCARB1, SLC16A10, SLC1A1, SLC1A2, SLC1A3, SLC1A4, SLC1A5, SLC1A6, SLC1A7, SLC27A1, SLC27A2, SLC27A3, SLC27A4, SLC27A6, SLC2A1, SLC2A3, SLC2A4, SLC2A9, SLC38A1, SLC38A2, SLC38A4, SLC3A2, SLC43A1, SLC6A6, SLC7A5, SLC7A6, SLC7A7, SLC7A8, VLDLR
Column: main.nxml--gene

Genes (22): ABCA1, ABCG1, GOT2, MSR1, SLC1A1, SLC1A2, SLC1A3, SLC1A4, SLC1A5, SLC1A6, SLC1A7, SLC27A1, SLC27A2, SLC27A3, SLC27A4, SLC27A6, SLC2A1, SLC2A3, SLC2A4, SLC43A2, SLC7A6, VLDLR
Column: mmc1.docx-0-Supplementary_Table_S1_Primer_sequences_1
Caption: Supplementary material_Jan 2019_clean_V2

Genes (7): B2M, PMM1, SDHA, SRSF4, TOP1, UBC, YWHAZ
Column: mmc1.docx-1-Supplementary_Table_S2_Selection_of_Candidate_house-keeping_genes_HKG
Caption: Supplementary material_Jan 2019_clean_V2

Paper: PMC6461130
